Paper: PMC8851264
Source: Rummagene, which extracts columns of genes from supplementary tables. Genes are given as human symbols even where the study used another organism, and not in the table's order.

Column: mmc5.xlsx-TableS4_MTJ-enriched_112-Legend
Caption: final dataset with a total of 112 proteins (Figures 2C and 2D, in red, **Table S4**)  Table S4. Proteins (112) significantly increased in MTJ in both pair-comparisons (vs M/T and T) (Tab: TableS4, MTJ-enriched (112)) and list of the 24 (out of the 112) proteins which are known to be enriched at the MTJ, including references (Tab: TableS4, known at MTJ (24)), related to Figure 2C–2D
Genes (107): COTL1, SPPL2A, ABCA6, SGCG, MAN2A1, THBS4, LAMA2, EPHA2, LAMB2, CNTRL, SLC9A9, FKBP2, GABARAP, MTCH1, LAMB1, C1orf21, ZNF185, ARPC1B, SGCA, MAP1LC3A, SEC13, VIT, PLAC9, LAMC1, CTCF, SORBS1, LRRC15, MFGE8, FERMT2, TM9SF4, APP, DTNA, PSTPIP1, SSPN, SURF4, PARVB, TLN2, RECK, ALDH1A1, MYL1, SNTA1, DPYD, COL22A1, CNTFR, FAM180B, XIRP2, HSPA12A, LAMTOR3, ADIPOQ, SGCD, CAV2, LNPEP, CPXM2, ANTXR1, IGF2R, RGN, RRAS2, TMEM214, STEAP2, CLTB, DAZAP1, ITGA10, HMCN1, OXCT1, GNAS, CD99, RPL36, CD59, DTD1, WFS1, ATP6V0A1, SDC2, POGLUT3, AGRN, BST1, PPT1, TIMP3, SLC44A2, SLC1A4, SGCB, DAG1, SNTB1, CRABP2, CD46, ITGA7, ITIH5, DES, CILP, LEPR, NCAM1, PLCD3, RRAS, CD151, ANXA4, PI4K2A, CA4, NRAP, SPCS1, PLPP1, GATM, CD276, CBX1, THY1, TMED2, ANXA3, PLXNA1, ATP6V0D1

Column: mmc5.xlsx-TableS4_known_at_MTJ_24-Unnamed_2
Genes (23): SGCD, DES, COL22A1, SGCG, LAMA2, XIRP2, HMCN1, NCAM1, NRAP, SGCA, TLN2, ITGA7, LAMC1, LAMB2, SGCB, THBS4, SORBS1, SNTA1, LAMB1, DAG1, SNTB1, DTNA, SSPN
